Paper: PMC8046127
Source: Rummagene, which extracts columns of genes from supplementary tables. Genes are given as human symbols even where the study used another organism, and not in the table's order.

Column: TCA-12-1256-s001.docx-1-Table_S2_Profile_of_detected_variants
Caption: (35 mg) on days 1–3 for one cycle. Then, the NGS (Supplementary Methods, Table **S1**)  Supporting Information Table S1 Quality control summary Supporting Information Table S2 Profile of detected variants  Click here for additional data file
Genes (19): ARID1A, ATRX, BRCA1, FANCM, FAT1, FLT3, GRIN2A, JARID2, KEAP1, KMT2B, LRP1B, MET, MRE11, NFKBIA, NTRK1, PBRM1, RAD54L, TP53, TTF1
